Gene lists read by software from the paper's tables and supplementary files (Rummagene). Names were converted to human gene symbols, whatever the organism studied; row order is not kept.

Genes (5): ALPL, COL1A1, GAPDH, RUNX2, SPP1
Column: DataSheet1.docx-0-Gene
Caption: Click here for additional data file

Paper: PMC8721150
